Paper: PMC8458383 (part 1 of 2)
Source: Rummagene, which extracts columns of genes from supplementary tables. Genes are given as human symbols even where the study used another organism, and not in the table's order.

Column: 41467_2021_25792_MOESM8_ESM.xlsx-Cluster_Markers-Unnamed_1
Caption: cluster markers, (4) correlation to bulk mRNA expression profiles of purified cell types (Fig. **5**)  Supplementary Data 5
Genes (2137): IL7R, TMEM156, PRXL2A, FAM20C, TRIM22, USP22, ARHGAP45, SMARCA4, SELL, POLR2A, LMNB2, DBI, LDLRAD3, EMP3, NUPR1, SRSF2, PPIB, PTAFR, N4BP2L2, RACGAP1, SPINT2, SGK1, SMARCC2, ASXL1, PLSCR1, LBR, CDK5RAP2, SLC2A3, RPN2, DTX3L, ABCA1, TNFSF10, DEF6, EDIL3, HLA-C, TSHZ1, PFN1, GPR65, HNRNPH1, CMC2, PTPRE, GATM, DEPDC1, ORC6, CXCL16, CLEC2B, BASP1, CEP55, SPC25, NKG7, RPL36, IFI35, FGD2, CD83, PLAU, KDM1A, CYRIA, PTP4A3, SQSTM1, DDX18, LY86, CD38, SH3BGRL3, SSR1, ZBED11, MYH9, HIRIP3, TOMM7, TAGAP, LRP1, RNF13, CXXC5, UQCC2, LSM5, ISL1, ACTR2, HLA-E, TSPAN13, SMC1A, BNIP3, GAP43, JAK1, OTX2, TOP2A, SP110, ELF1, SRSF1, TEX30, LAMP1, TRIM38, QKI, LY6E, MNDA, KCNAB2, CSTA, LMOD1, RANBP1, RCCD1, DUSP23, KIF4A, UBE2T, UBC, PARPBP, MT-ND1, GPR180, PPP1CC, TBXAS1, EIF3H, SMC3, TPBG, SLC31A2, KLHDC2, UHRF1, PIMREG, RPL39, PRTFDC1, THBD, FUOM, SUGP2, CTSD, ST8SIA4, ACTB, SKA1, TPT1, PLD3, CITED2, RSRC2, DRAP1, GDAP1L1, IGBP1, PCLAF, CD33, HNMT, AMDHD2, CBX3, MND1, NDRG1, HNRNPAB, HNRNPM, AGPAT2, PIK3CD, TMEM54, SPAG9, PCBP2, NUDT14, EEF1A1, PAQR4, KIF22, MOAP1, KIF2C, RPS17, MITF, SNX18, RRM2, AURKAIP1, IL4I1, SIGLEC9, NDUFA3, ODF2, SRP14, SRGAP2, RHOF, DEK, CD40LG, GAA, CNTROB, CHGA, ABI2, SLC4A8, NCAPG2, FGL2, CD63, SIGIRR, SFXN3, EMC9, NACA, SON, UBE2S, SERPING1, NUDCD2, RPL30, MAL, PSAP, TLE4, RPS7, SSRP1, FAM161A, AGL, SKP1, CDK1, RBM8A, SMC2, CORO1A, CYP27A1, RTN3, MGAT4A, ATP5F1E, IFITM3, LRRC25, TMIGD2, LYZ, COPS2, PLBD1, PNRC2, H1-4, CDC42SE2, IDH1, RPL27A, PDK1, RPS25, PCBP4, IGF2R, SLA, ACAT2, GNGT2, MMP24OS, CD14, SLC1A7, ZNF704, SGO2, MCM3, DIPK2A, KIAA0930, SLC40A1, CYRIB, SERPINF1, FOXM1, TIMP1, MSI1, ARID2, TMEM59L, SOX11, PGF, EID1, KCTD12, CA2, EIF5A, ABRACL, MIB1, PLA2G7, RAN, SAMSN1, CENPE, SQOR, SELPLG, CD200, RENBP, LGALS9, CDCA5, IER3, CISH, LDLRAP1, STRBP, PLK1, CTSS, MAST1, NAGK, NUMA1, LIMS1, ARID1A, TUBB, CUL3, ANKRD10, CBX5, MYCBP2, RCAN3, UBALD2, NSD2, FCGR1A, CMTM7, TES, DENND3, HNRNPUL1, BCOR, ATOX1, TNFRSF4, TSPO, USP1, MPHOSPH9, INHBB, PPA1, TFPT, KCNE3, SEPTIN9, BORA, PDS5B, RNASEH2B, EEF1A2, ARL6IP6, CYBA, PGM2L1, PDZD11, CENPO, WIPF1, LILRB4, RPL3, ALYREF, RAX, ADAM9, PLXDC1, KYNU, SPI1, PRR11, SET, FAIM2, KMT2E, STXBP2, RAP2B, RUFY3, TPI1, RPS18, ADH5, SNRNP25, ZNF428, HNRNPA2B1, MOB1A, SP5, ITPRIPL2, FXYD6, TNFAIP2, CARD11, MAZ, USP13, NDUFB4, TRMU, CCDC18, CD24, NRL, INTS6, APRT, RPS2, KHDC4, GPR137B, ATP6V1F, TCIRG1, BLVRA, MPP1, USP34, UQCR11, POLR2I, IKBKE, PRR13, HMGB1, UBE2N, GDI2, TSPAN14, SAE1, TLE5, ETS2, TTYH3, AURKA, IL12RB1, RGS1, RASSF5, CAST, SNX5, HLA-DRB1, RIN3, DAAM1, PKP4, DCAF7, PLAC8, TBL1XR1, H1-3, TRAF3IP3, P2RY13, TPCN1, STMN4, RANGAP1, LRP10, MMP12, LSM4, PODXL2, PKM, FRMD4B, TNNI2, CDC42BPA, APOLD1, VXN, THEMIS2, SNRPN, SLC16A3, TUBB2A, FBL, EMILIN2, PIGF, CNDP2, MARCHF6, MERTK, GNG3, MMP19, MAFB, RPS27, ESCO2, GADD45B, GLMP, BIRC5, ARID5B, SCIMP, PRL, HUNK, DST, SP140, DUSP1, CDKN3, STK17B, TFEC, PARP1, KDM3A, RPL13, TC2N, JOSD2, PLIN2, CSF1R, CAMK2B, KIF20B, RPS16, CCL3, ADAM8, FZR1, HDLBP, TMEM179, SLC20A1, FMN2, BAD, NSA2, H3-3B, IL6R, RPL34, NET1, GIMAP4, SCAMP2, GAD1, NALF1, NUSAP1, SLFN5, VSIG4, TUBA1B, ARHGAP18, RAB32, CD7, SERP1, PMEL, CELF2, MX1, NECAP2, ZNF292, PGPEP1, CISD1, TPRKB, TREM1, VMP1, MBNL1, RPL11, CPM, PSMB8, RUNX3, TPR, CD79A, BID, SIGMAR1, KIF20A, RPS15, RBM39, POLD1, E2F8, PLP2, FCER1A, PBK, SPN, PTPRJ, SAP30, ITK, PBX1, ARPC4, CALM3, SLC38A5, NONO, NBEA, CPAP, VAMP3, TECR, RB1, RAB29, TMEM230, H2AZ2, NAIP, CCNF, RAD23B, TMEM176A, TRIM59, CD86, DHX9, THBS4, NSG1, PSAT1, SUGT1, PSIP1, C19orf38, CEBPB, H3-3A, RPL9, MCRIP2, LPAR6, FLT3LG, HSD17B14, NLRC5, ZFP36, EIF3F, PPP1R35, GABARAPL2, RASGEF1B, CKS2, CUTA, ANP32A, CHRNA3, CEP135, FARP1, FOSL2, CA10, CDK5R1, MAB21L1, FCMR, HDGF, CCT4, TMEM106C, POLQ, CCDC34, MAD2L2, KMT2A, H1-10, PIK3R1, PSMB7, PTMS, DDIT4, TNFRSF1B, KIF1A, RAB3IP, S100B, ALDH1A1, ITM2A, APOBR, PLPPR5, SUCLG2, RNF157, CARD16, MAGT1, HLA-B, C3AR1, TTC3, CDKN1A, CDC25B, TAPBP, CLASP2, M6PR, NPC2, VDAC1, APMAP, GUCA1C, YAF2, PTGFR, CDKN2A, CCL3L3, ASRGL1, HES6, C1QTNF4, SVIP, NMB, RORB, KIFC1, ISL2, ARPC2, NDUFAF3, FUCA1, ICAM1, ICAM3, TIPE2, SNRPC, TYMP, RPL10, BTF3, POLD4, HERPUD1, RCOR2, LAPTM5, TNFSF12, APLP1, MAPT, C21orf58, RBP4, GZMM, DERA, FEN1, H2AC17, KIF14, SAT1, KIF23, TNFAIP8, EGFLAM, PTTG1, IFI27L2, SKAP2, PEX5L, SPC24, PKMYT1, CD74, SIT1, TNPO2, HNRNPUL2, TMEM51, FCGR2B, DIAPH3, CREG1, ECHDC2, RAD21, GRAP2, CD82, GPR171, CCDC9, CDH2, ARR3, DCTN3, KCNK6, ARHGAP30, LIMD2, PFDN2, POLE4, EGLN3, MYO1G, SYNE2, LHFPL2, HMMR, PLEKHB2, LST1, DEPP1, FCGRT, BPTF, FOS, ATP1A3, PIK3AP1, H4C3, TLN1, TAGLN3, MFNG, SPTAN1, COMMD1, KLRB1, PTPRC, ZAP70, ISG20, EHBP1L1, YY1AP1, PTPN7, LAMP2, SUN2, TAGLN2, HSP90AB1, ADM, TMEM219, ANLN, CEP78, RNASE1, UQCRB, EIF4G2, APOBEC3G, SLC25A6, JAK3, DARS1, ATP6AP2, ALCAM, MAK, GPR160, IRAG2, SCPEP1, SEMA6D, NINJ1, ATP5F1C, CENPN, RFC3, VAMP5, TNIK, ARHGAP25, DHRS3, MIS18BP1, NSL1, SLC44A1, REEP2, RPS11, RAC1, ETV5, POR, ASF1B, NOP53, HLA-F, GNAI2, CTSH, SEZ6L2, TLR4, HDAC2, ADAM28, PPP1R9B, PBX3, CENPL, LIPA, POGZ, RILPL2, NRP1, CELF3, A2M, SSR4, RASAL3, DNMT3A, RPL6, CD3G, GALM, TIMP2, TNFRSF1A, PRDX4, CCT8, SPA17, POC1A, MAF, ORMDL1, TREM2, SPOCK2, SBNO1, CD69, PSMA4, ITM2C, MLLT3, BCL2A1, CD320, LGMN, ESPL1, GANAB, HEXB, RD3, CENPC, STX4, NTAN1, IL18, RPL37, CD93, GAPDH, ISG15, STING1, CXCL8, DTYMK, LCP1, CDH23, PGK1, TNFRSF14, ARHGAP11A, SASH3, STAB1, FIGN, GNGT1, SF3B2, SUSD3, ZC3H13, NEUROD1, YWHAQ, RHOBTB3, CCT2, FGD3, BTG1, MAN1A1, DRAM1, PDLIM2, RPL27, TOP2B, NCOA6, RPS3, CNPY2, TPH1, GIMAP1, SHMT2, SRGN, MAP6, TOMM20, SELENOH, RGS18, MYD88, PSMB10, STRAP, CCNG1, GPSM3, ZYX, NICOL1, DNPH1, ATAD5, XPO1, TUBG1, HLA-DPB1, ALDOA, GNAS, TMX2, RAB20, CEP295, HACD3, S100A11, SCD, TGFBR2, FMNL1, PCSK1N, GTSE1, COX20, ARPC1B, B2M, LGALS3BP, BRI3, PPP1R14A, MXRA7, RPL18, GNB3, SH3BGRL, CPLX3, ECT2, AIF1, SH2B3, SMCO4, RPS23, BUB3, HLA-DRA, ANXA5, MZT2B, LAIR1, GAPT, BARD1, DUSP2, IQGAP1, NKTR, CLEC2D, SYNGR1, S100A8, TFF1, ZNF43, HMGN1, LILRB2, SOD2, DOCK10, GLA, CDHR1, ARL6IP5, TUBB2B, CCNA1, CST7, SACK1D, TBC1D10C, CD37, BAG3, HLA-DQB2, SAPCD2, NMI, SPAG5, TMPO, RASSF3, SDF2L1, HNRNPDL, RPL12, LBH, C5AR1, GKAP1, XRCC5, QSOX2, MAGEF1, RFC4, DLGAP5, NTNG2, FYB1, HES4, RRM1, RPS29, UBA52, SNRNP200, ERO1A, FAM120A, C1orf162, HCST, NEGR1, LGALS2, CRX, TROAP, RPL18A, RAD51AP1, POLR2J3, RSBN1, ILF3, RPL8, TXNL1, NAGA, LOXL1, VDAC2, GPR183, RHOH, POMP, CD79B, HSD17B11, GCSAM, TMEM176B, RTKN2, TMTC4, S100A4, RPL26, ADD3, MT2A, SMC4, STX7, KIF5C, ENO2, ARAP1, SUZ12, RUNX1T1, ARHGAP33, MAP4K4, IL2RB, AP2B1, TK1, CYTIP, SFT2D1, GPC2, RTN4, TESPA1, RPS13, MCM5, TOMM22, CIB1, PARP14, CEP57, DPEP2, PSPC1, TSC22D1, RHOBTB1, CYBB, DDIT3, RHOA, FJX1, SLC2A1, CCNB1, APBB1IP, PLEKHA2, ENDOG, CIMAP1B, HMOX2, SOX15, DNAJA1, TMEM14A, LEF1, RPS5, CENPW, CDC42, HLA-DMA, GNG4, SLC68A1, HSBP1, BIN2, IFT122, FERMT3, MSR1, HMGXB4, P2RX4, MZT1, ATP6V0D2, ADISSP, SRSF7, CLN6, CFP, RPL7, PMP22, LPXN, BHLHE40, PLAUR, NCOR1, HAVCR2, RPL5, TLCD3B, EIF4B, PRMT1, MT-CYB, CAMK1D, IFNGR1, CAMK2N1, REST, PTAR1, TXNIP, ARPC5, PDK4, BST2, HNRNPA0, RAB31, REEP6, RPL7A, CD5, GNAT2, HMGN2, DDX39A, GBP1, MDFIC, GSG1, UBB, SRSF3, GMFG, SNRPG, STAT1, ZBTB44, TRAT1, ADGRE5, GGH, ARPC3, RNF26, TGFB1, TXK, ARL6IP1, GSE1, SOCS3, BTN3A2, FKBP4, LOXL4, NOVA2, EEF1B2, RBM47, ZNF738, RPS24, LMNB1, ZNF267, GLIPR1, PSRC1, IMMP1L, GIMAP2, ARL4D, FAT3, HACD4, SRSF6, FTH1, HMGA1, SKA3, SEZ6, IFI30, HMGB2, CD300LF, PTN, DBNL, LRATD2, GLUL, C2, EIF3E, CBX1, SCML4, ITGAM, HSPA8, TMEM37, PSMD4, RPL21, ENO1, H2AZ1, RPS6, DSE, RRBP1, NEK2, KLF4, RBX1, TNFAIP3, FIBP, RAB42, CNIH2, MYL12A, CD247, SYP, GLRX, ID1, RPS26, TUBA1A, SERF2, RPLP1, LY96, SYT1, PTGES3, LTBR, PRDM1, CLEC10A, ASAH1, GM2A, SYNGR2, SHISAL2A, SP100, IRF8, APLP2, INCENP, C1QB, DUSP6, IL17RA, HNRNPA3, ACP5, NUCB2, MAP3K8, CELF4, GYPC, SCG3, HAMP, THY1, RAD51, MACROH2A1, MYH10, CEP70, RPL35A, PCBD1, DYNLL1, CYSTM1, MRPL51, RPL35, C1QC, CASP8, RHOG, CCDC69, ATP6V0E1, C1QA, CENPM, SELENOK, PLEKHB1, NDC80, TGM2, DOK2, HSPB1, PIK3CB, RRP15, PLIN3, NCF4, RPL39L, RNF144B, RPS12, TMSB4X, CSTB, APEX1, S100A6, BEX3, ADORA3, CD1D, TAF1D, PRDX2, CTSB, C22orf39, CIRBP, TYMS, SIGLEC7, ILF2, NPL, MEIS2, BCAP31, QSER1, DNASE1L3, NHP2, BICD1, FSTL5, PLAAT1, LAP3, KRI1, KNSTRN, CAT, HSPH1, FBLN5, DPP7, RPS19, MRPL14, CAMLG, PRIM1, EIF1, SPATS2L, TRABD2A, RO60, ACAA1, CIT, LHX3, CLK1, CDC42EP4, TPRX1, SLFN13, HLA-DPA1, CCL4L2, TMT1A, DHFR, CD72, S1PR4, MGMT, FEV, CD81, IL18BP, IQGAP3, GPX1, MARCKS, COX7A2L, RGCC, CAPZB, NTM, CD44, SIGLEC10, RTBDN, NR2F6, SMAD9, LYL1, CCNB2, JPH4, SKAP1, MLLT11, HSPA1B, SLC7A8, AHNAK, IMPDH2, INSR, EPB41L2, WDR62, ADAP2, NEMP1, COL16A1, CALM2, LSM3, FCN1, TULP1, ADAMDEC1, GNB4, JADE1, IL16, SLC15A3, CD59, EXO1, DDX6, ANXA2, DAB2, AIPL1, RNPEPL1, HNRNPK, FDPS, TPX2, NFE2L2, TCP1, RIPK2, EBP, SGCD, MRPS21, RPS4X, NCAPH, TUBB6, CDT1, ORAI3, CCNA2, P4HA1, KLHL23, CD99, JTB, SNAP23, GPSM2, MARCHF2, RPL31, NUF2, RCVRN, AP2S1, TNRC6C, CCR7, NCF2, ELAVL2, CAMTA1, BMP2K, SYT11, SREK1, CAP1, SLAMF9, METTL9, ABHD14A, CD209, RASSF4, PDE6C, UBAP2, CALHM6, GSG1L, WAS, THSD7A, VAMP2, AP1B1, DGKA, RPLP0, GLIPR2, HMGN5, ABI3, YWHAE, NCOA3, SMIM14, LITAF, TMBIM6, MTFP1, SH3BP1, EFHD2, EPSTI1, ANXA1, CCDC82, DDX46, PEG10, CABP2, SLCO2B1, PIAS1, IGF1, SUMO2, ST14, DYNC1I2, PABPC1, CHN2, MGAT1, CD180, MFSD12, TPD52, PTPN13, RPS27L, TRAF3IP2, UCP2, RPL38, MEX3A, CEP170, KLF2, MYO1F, CSE1L, TTK, WSB1, SSR2, ANAPC11, PARVG, STAG1, NAA38, ZNF385A, NDUFB2, IFNGR2, MRPS26, EBPL, RPL37A, MMP14, CSF2RA, GUCA1A, GSTO1, CSTF3, LCOR, TMEM98, EIF4A1, SDSL, UBE2L6, UCHL1, KIF5B, PTPRF, ETS1, PCED1B, OSTF1, MYBL2, ISOC1, DPYSL2, ARHGDIB, GPNMB, MT-CO1, NAMPT, ITM2B, RBM3, H2AJ, PSME1, NXN, ELL2, CPE, IFI16, CAPG, SUMO1, OLFM1, OAS1, SMARCB1, BRCA2, HP1BP3, MFGE8, TRIM14, PTGR3, TNFRSF25, RPL23, ENO3, NDUFS8, LILRB1, APOE, C12orf75, ANKRD33B, NOVA1, CD3E, SHFL, KLF6, EEF1D, C16orf54, PAFAH1B3, BUB1, COPS9, LCK, TNRC6A, TSPAN3, IL10RA, KIF11, MAP2, PET100, MYL6, LRRC24, SLAMF7, IGFLR1, CSF3R, PLXDC2, CD6, SEPTIN4, MFSD1, TMIGD3, SH2D1A, FUS, CADM2, GBP5, NCF1, F13A1, PPM1G, COX8A, CRABP2, FBLN1, RETN, EVI2A, MKI67, TNRC6B, NCAPD3, SELENOP, HLA-A, GAMT, GNB2, E2F2, CKAP2, PRKCB, TP53I13, MKNK1, S100A10, AKAP9, SERPINB1, MEF2C, PMF1, PTPRN, C12orf57, SDS, PRRC2A, SERPINA1, AGAP1, NEK6, MBP, SRP9, EEF2, LDHB, ADSS2, H2AX, SYCE1L, TYROBP, RPL28, VPS36, POU2F2, STK10, SYTL1, CNRIP1, ATAD2, FKBP3, CD36, KRTCAP2, TMEM14B, CD163, RBP3, SOCS1, LTAP1, SLC38A1, PLAAT3, TGFBI, SARAF, DDX5, CPLX4, MRPL10, ELOB, FAU, RPS21, UNC93B1, HEXA, WEE1, FABP3, HTATIP2, SLC38A2, BEST1, COXFA4L3, ARPP19, TIMM17B, RAX2, HNRNPR, PRRC2B, RGS10, EVL, PGAM2, IFIT3, RCN2, INSM1, SNRPE, CNTRL, CCR1, AXL, BLVRB, INA, COTL1, MT3, HPCA, SEL1L3, PHPT1, CST3, KNL1, ANP32E, ACVR2B, CEP152, PILRA, RPS28, TSC22D3, NENF, CDCA2, BRCA1, BIRC3, ENC1, DCP2, NREP, AHCY, KMT5A, RPS6KA4, SDCBP, ANKRD12, E2F1, SPARC, TMEM140, EPS8, SLC7A7, CPVL, PRPSAP1, NCAM1, ADGRE2, FXYD5, CCP110, EXOSC8, LILRA5, STAT3, DCX, MS4A6A, CKS1B, RPS27A, SMARCE1, APOL6, RTN1, MFAP4, CD28, LCP2, COX17, NDRG3, CD53, MROH8, FCER1G, NUP50, FCGR2A, SLC3A2, KIF18B, KCTD17, WDR76, ARLN, SSTR2, APOBEC3C, TNPO1, CADM1, RAD51C, PABPC4, PHF11, PNMA1, ROBO4, SAMHD1, PRC1, HNRNPH3, SLC43A3, COX6A1, PRCD, ASPM, ARHGAP4, SAMD9L, TMC6, MRPL57, HAX1, VANGL2, ACTG1, ZWINT, MS4A4A, REEP1, H1-5, ACTC1, DBF4, LSP1, TAP1, RPS8, H2BC9, TACC3, PHGDH, DHDDS, ITGAX, CEP97, KIF18A, RPS10, CD84, RPS20, SRSF11, SIRPA, ADA2, FLOT1, NDUFA7, RASA4, CDC20, BNIP3L, ARHGAP11B, RBBP4, UNC119, CEP350, GNG7, PECAM1, PAG1, HMGA2, SULF2, CTSL, SPCS1, RPS14, CD40, MPP4, CLEC4A, FOLR2, RAF1, LGALS3, PPP4R2, RAC2, GMNN, AOAH, TMSB10, ALDH7A1, CYTH4, MNS1, JAML, DMBX1, RPL13A, PLEK, RIC3, OSR2, MATK, UXT, PEPD, SPON2, RFC1, PTPN6, STMN2, CFAP36, YPEL1, FAM107A, LLGL2, PRICKLE2, TNFSF13B, GPR34, TMEM237, RHEB, HSP90B1, FCHO2, FAM174C, ADTRP, AURKB, PLXNC1, IL2RG, PHF19, LTA, BTG3, PQBP1, CD68, GPM6A, ENAH, TP53I11, ZEB2, GPANK1, FGR, NCKAP1L, IGSF21, AK4, SNX10, CFL1, CD164, RPAIN, CCT3, ST13, LUC7L3, CTSA, DHPS, YY1, PFDN5, AMER2, HSPA13, GGCT, CD48, KHDRBS1, EIF4A2, MARCKSL1, SFPQ, NFIB, EIF5, ATP5F1A, CLIC1, ATCAY, FLYWCH2, TXN, ACAP1, TUBA1C, IGDCC3, ARGLU1, NAP1L1, VAMP8, FBXO5, GIMAP7, NDUFA1, CDK2AP2, CEBPD, HLA-DOA, AGTRAP, PRKCD, ITGB7, MRPS6, AHR, ID2, RPSA, CNIH4, PSTPIP1, KIF15, CD9, HMOX1, SGO1, SIX6, IFITM2, CETN2, CDH20, IPO5, RNASET2, ZFP36L2, SLC39A10, OIP5, IFITM10, IL27RA, PPP2R5E, MAD2L1, CTSZ, CENPU, NRP2, HSP90AA1, MPEG1, SKA2, IL32, STRADB, RGS12, GNG5, METRNL, TBCB, MGLL, RBM26, HCK, PDE6H, CCAR1, NLRP1, DEPDC1B, S100A9, SALL1, MGST2, GSN, SEPTIN7, MELK, CHTOP, TSTD1, BATF, C2orf69, DACH1, MS4A7, MXD3, TRADD, MDFI, RPL4, HK2, FAH, SORBS2, CMTM3, GRINA, ARHGEF39, RPL22L1, EDNRB, HSPD1, CASP4, CD300A, ENG, RPL41, RCN1, CRB1, U2SURP, IFI44, RSL24D1, SAC3D1, NBEAL1, SOX4, LAT, GBP2, H1-2, ENSA, LRR1, CFD, CTDSPL2, CUEDC2, EYA2, RPL22, RPL17, REC8, OTOA, G2E3, ICOS, OLAH, FADS1, EIF3L, LMO7, TSC22D4, ITGB2, IFI44L, FUZ, IARS1, OAZ1, PIN1, PLEKHF1, RNFT2, TSPAN7, ZFP36L1, RRAD, SELENOW, PTPRA, CDCA7, CLEC7A, PTGER2, RGS19, HSPE1, MAP1B, ZFAND5, CKAP5, GATA3, GCA, CEBPA, UBE2E3, VIM, IKBIP, NABP1, CDKN2D, PYCARD, NNAT, RNMT, FBP1, GNS, CD109, PFKFB3, GADD45G, CD52, OST4, RPL14, FANCI, NRN1, CNN2, LTB, SF1, CCDC181, UBXN1, EZH2, RPL15, HSPA6, HLA-DQA1, CDKN2C, CLSPN, CACYBP, ICAM2, STARD7, SLC11A1, GRN, MACROH2A2, RASD1, SLC25A5, FKBP1A, SIGLEC1, NDUFC2, MDK, MR1, INPP5D, PDLIM1, HLA-DQB1, PRRC2C, CCDC88A, ATF5, JPT1, CCL2, NIPBL, JUN, PKP2, TJP3, CDC25C, MPHOSPH8, PDC, ERAP2, SLC2A5, MYDGF, LAMTOR1, APOC1, CASP1, ATF4, GLCCI1, UPF3A, CDCA8, CCNI, DDAH2, ACTR3, CCL18, GSTK1, MYEF2, MOK, EI24, IFT22, LDHA, PAK2, LPCAT1, NR1H2, HLA-DRB5, RPS3A, UQCRH, HLA-DMB, LGI4, RPS15A, MDM4, CTSC, MSRA, DAZAP2, CXCR4, PRNP, GSDMD, DCT, PBRM1, LAT2, NCOR2, NDUFA13, SMCHD1, SLAMF8, FABP5, SS18, FPR3, CCDC112, POLR1D, GPI, COX7B, FTL, ITGB5, ARRDC3, FANCG, TIGIT, ZBTB18, FEZ1, ATP1B1, RCSD1, CIP2A, DTD1, PERP, RPL23A, SPP1, RHNO1, FAM110A, TUBB4B, BSG, NCAPG, SEMA5A, ATP2A2, CD3D, ACYP1, BANF1, FAM162A, RPL32, TERF2IP, SETD5, CDCA3, HCLS1, IFI6, SRGAP2C, EWSR1, ATP1B2, IKZF1, DNAJB1, RNF213, SOAT1, PSMC3, PPIG, NUDT15, MT1X, CCL4, ASH1L, CENPV, EVI2B, RAB3A, RPL10A, GRB2, RPL24, MSN, PSMB9, LRRFIP1, NCKAP5, DOK6, CD4, RDX, MT-CO3, DNASE2, FILIP1L, CDKN1B, CMKLR1, NUCKS1, NMU, LAMTOR4, NAP1L4, YWHAH, RPL36A, OXA1L, CKB, CLMB, SSB, PCNP, ETV6, ZEB1, HIKESHI, SCT, CENPA, ALOX5AP, ANXA6, TRA2B, IMPG2, RPS6KA1, SNU13, SNX3, NOTCH2, ACOT13, RIPOR2, ANXA4, ARHGAP15, LCORL, HJURP, NCAPD2, IGF2BP1, RNF130, RPLP2, FNDC3B, RXRG, C1orf54, DOCK2, LYN, ODC1, YWHAB, NPM1, KCNV2, CMSS1, ASIC4, TMEM204, CKAP2L, USP11, CD27, BRINP1, HMGB3, ITGAL, PLD4, NME1, SERPINB9, KPNA2, RUVBL2, ALG8, LAPTM4B, CNFN, H1-1, DNMT1, EIF2A, RPL36AL, NT5DC2, PHOX2A, H2AC20, ANKRD36C, NUDT3, NQO2, HNRNPU, CYCS, CXCL3, RAB3GAP2, CYFIP1, TFDP1, PIM2, RNASE6, PLAAT4, LGALS1, RAB34, NOP56, PRAM1, STK17A, TPP1, GAS2L3, CADM3, FABP4, VASP, PPT1, AHI1, CENPF, IER5, RPL19, IFITM1, CRMP1, WFDC1, STMN1, IL10RB, HNRNPA1, BRD8, CD2, ATP5F1B, GUK1, ENTPD1, IGSF6, TMSB15A, MESP2, IMPDH1, RPS9, PCM1, RACK1, BUB1B, WASF2, UBE2C, ANXA11, TTC9B, VSIR, FCGR3A, HNRNPD, PIF1, RPL29, DRC8, SRSF10

Column: 41467_2021_25792_MOESM7_ESM.xlsx-NanoString_probes-Unnamed_4
Caption: and temporal differentiation of the retina providing powerful in vitro models of human retinal development**4**  Supplementary Data 4
Genes (22): RXRG, H2AZ1, NEFL, CRX, TBP, VPS29, RPL37A, PDE6H, CANX, SOX11, ATOH7, ARR3, GNAT2, EBF1, SNRPD3, EBF3, OTX2, GUCA1C, THRB, POU4F2, GAPDH, GAP43

Column: 41467_2021_25792_MOESM4_ESM.xlsx-9-CpGs_characteristics-Unnamed_4
Caption: We analyzed a series of **1**  Supplementary Data 1
Genes (5): SENP8, KCNN1, AHCYL1, ICA1, TULP4

Column: 41467_2021_25792_MOESM6_ESM.xlsx-Selected_cell_type_markers-Unnamed_2
Caption: found differentially expressed between the two subtypes (6207/20408, adjusted p-value < 0.05) (Supplementary Data **3**)  Supplementary Data 3
Genes (165): FIBCD1, GNAT1, PCP2, TMOD1, MYL4, CLU, IRX2, TSC22D4, TRNP1, GPX3, GNGT1, RLBP1, SLC32A1, SRPX, LRTM1, PDGFRA, PRSS35, FKBP1B, RCVRN, CRYM, RND3, HES5, CNGB1, MPP4, DRD2, GUCA1C, SAMSN1, PRPH2, SLC44A1, ELAVL4, SYT13, TULP1, SNCA, ONECUT3, NPTX1, TFAP2A, SLC17A6, THY1, SMTN, PDE6A, ARR3, GABRR1, SYT6, ISL1, GATB, RP1, SOX9, RXRG, SNCG, MAOA, PLAAT1, EPS8, RD3L, CAMKV, GLUL, TFAP2B, PDE6B, LHX1, TRPM1, PARD3, SAG, GAD1, NRL, CP, WFDC1, IMPG1, MATK, RBPMS, SOSTDC1, EBF1, RRAD, APOE, NPVF, CACNG7, PRDM13, CACNG3, LNP1, PDE6G, POU4F1, GUCA1B, NEFM, ALCAM, TNR, POU4F2, PDC, ISL2, CRX, CNGB3, PLXDC1, EOMES, PTGDS, PDE6C, ESAM, SAT1, TRDN, LIX1, CRYAB, TFAP2C, GAP43, CABP1, OTX2, PEX5L, GNAT2, CNTN2, BARHL2, VSX1, LHX9, AQP4, CHN2, DOCK8, TF, KDR, AIPL1, STAC2, IGF1, RTBDN, SULF1, PRDM1, SLC1A3, RBP3, GSG1, L1CAM, ATOH7, CA10, PRDM8, CLUL1, ESRRB, NEFL, VIM, ZNF503, GRIA3, PRPH, TMEM196, ONECUT1, MYO9A, CDHR1, GAD2, NR2E3, GNGT2, MARCHF1, NETO1, CNGA1, OPN1SW, ZNF385D, FRZB, RS1, THRB, CNTNAP2, NKAIN2, RHO, SLC4A10, WIF1, NRN1, PLXNA2, PDE6H, CABP5, EBF3, KCNJ10, MEGF11, TMEM215, C1QL1, GNB1, SAMD5, HES1, GUCA1A
